Paper: PMC6800510 (part 1 of 2)
Source: Rummagene, which extracts columns of genes from supplementary tables. Genes are given as human symbols even where the study used another organism, and not in the table's order.

Column: supp_071423.119_Supplemental_Tables_S1_S3_S4_S5_S6_S7.xlsx-Table_S1_-_U12_splicing_events-Unnamed_1
Caption: Supplemental Material
Genes (469): ACTL6A ACTR10 ADAT2 AHCTF1 AIRIM ALG12 ALG3 ALG6 ALG8 AP1M1 AP2A1 AP2A2 AP4E1 AP4M1 AP4S1 ARL16 ARL2 ARMC9 ARPC5 ARPC5L ASCC2 ATG3 ATG9A ATP6V1A ATXN10 BAZ1B BRAF BRCC3 BRF1 BRMS1 BRMS1L BTAF1 C17orf75 C2CD3 C5orf34 CACNA1C CACNA2D3 CAMKMT CAPN1 CAPN2 CAPNS1 CCDC134 CCDC28A CCDC28B CCDC43 CCNK CCNT1 CCNT2 CDC45 CDC50A CDIN1 CDK5 CENATAC CEP164 CEP170 CEP170B CEP41 CFAP69 CGRRF1 CHD1L CHD3 CHD4 CIAO2B CIBAR1 CIP2A CLCN6 CLCN7 CNEP1R1 CNIH4 CNST COA3 CRAMP1 CRNKL1 CRTC2 CRTC3 CRYZL1 CTNNBL1 CUEDC1 CUL1 CUL2 CUL4A CUL4B CYBA DAP3 DCAF1 DCAF4 DCP2 DCTN3 DCTN6 DDB1 DDX18 DDX54 DERL1 DERL2 DERL3 DIAPH1 DIAPH2 DIAPH3 DNA2 DNAAF9 DOCK1 DOCK2 DOCK5 DONSON DRAM1 DRAM2 DRAP1 DRG2 DYNC1LI1 DYNC1LI2 E2F1 E2F2 E2F3 E2F4 E2F5 E2F6 EDC4 EED EIF3I EIF3K ELOF1 EML1 EML2 EML3 EML4 ERCC5 EXO1 EXOSC1 EXOSC2 EXOSC5 EXOSC9 FCHO1 FIG4 FIRRM FKBP3 FRA10AC1 GAK GAR1 GATD3 GBE1 GBP1 GBP2 GBP3 GBP4 GBP5 GFUS GJA9 GMFB GOLGA7 GOSR1 GPAA1 GPN1 GPN2 GTF2H3 HARS1 HARS2 HDHD5 HECTD2 HIP1 HMBS HNRNPL HNRNPLL HNRNPM HPS1 HSBP1 HSBP1L1 HTT ICE1 IFT122 IFT74 IFT80 IFT88 IK INPP5B INSIG1 INSIG2 INTS10 INTS4 INTS7 INTS8 IP6K1 IP6K2 IPO11 IPO4 IPO5 IPO9 KANSL2 KCMF1 KIAA1328 KIFAP3 KRTCAP2 LAGE3 LLGL1 LLGL2 LMBR1 LMBR1L LSG1 LSM12 LSM5 LZTR1 MAEA MAGT1 MAPK1 MAPK11 MAPK12 MAPK13 MAPK14 MAPK8 MAPK9 MARCHF6 MATN3 MAU2 MBTPS2 MCMBP MCTS1 MED14 MED23 MEI1 MIOS MLST8 MLXIP MORC3 MORC4 MSH3 MTBP MTG1 MYCBP MYEF2 MYH10 MYH9 MYO1E MYSM1 NAA15 NAA16 NAA20 NAA38 NAA60 NAPG NAT10 NCBP1 NCBP2 NEDD1 NLK NOL11 NOL8 NOP2 NR2C2AP NUP107 NUP155 NUP160 NUP205 NUP210 OCRL ODR4 ORC3 OXCT1 PARP1 PAXIP1 PCID2 PCNX1 PCNX2 PCNX3 PCTP PCYT2 PDCD11 PDE6D PEX16 PFDN5 PHB2 PHYH PIGB PIGN PLCB2 PLCB3 PLCD1 PLCD3 POLA2 POLE2 POLR1E POLR2E POLR2K POLR3C POLR3H PPIL4 PPME1 PPP2R2A PPP2R2D PPP5C PRIM1 PRMT1 PSMA1 PSMC4 PSME3IP1 PTEN PUS10 RAB6A RABGGTA RABL2A RABL2B RAF1 RALGAPA1 RALGAPA2 RANBP17 RAPGEF1 RASGRP1 RASGRP2 RASGRP3 RASGRP4 RCL1 RECQL5 RELCH RFC5 RFX5 RFX7 RHBDD2 RHBDD3 RINT1 RMP64 RNF121 RNF123 RNF220 RNPC3 RPF1 RPL4 RPP30 SACM1L SBNO1 SBNO2 SELENOM SETD1A SETD1B SFI1 SLC12A4 SLC12A6 SLC12A7 SLC12A9 SLC25A14 SLC25A30 SLC30A5 SLC35B4 SLC35E3 SLC44A2 SLC66A1 SLC66A3 SLC8B1 SLC9A6 SLC9A7 SLC9A8 SLC9A9 SMAP1 SMAP2 SMC3 SMPD4 SMS SMYD2 SMYD3 SNRPE SPAG16 SPC24 SPCS2 SPCS3 SPEG SPG11 SPTSSA SRI SRP68 SRP72 SRPK1 SRPK2 SRSF10 SSR2 SSR3 SSU72 STK11 STX10 STX6 STX8 STXBP5 SUDS3 TAF1C TAF2 TAPT1 TBCE TBCK TCEA1 TCEA2 TCEA3 TCP1 TCTN1 TCTN3 TEPSIN TGS1 THOC2 TM2D1 TMEM107 TMEM150A TMEM161A TMEM161B TMEM181 TMEM231 TMEM258 TMEM33 TMEM41B TMEM80 TMEM87A TMEM87B TNPO1 TNPO2 TOP6BL TRAIP TRAPPC10 TRAPPC2 TRAPPC2L TRAPPC8 TRIT1 TSPAN31 TSPYL2 TTC23 TXNRD2 UBA3 UBE2H UBL5 UBR3 UBXN4 UFD1 UPF1 USO1 USP10 USP14 USP21 VAC14 VASH1 VASH2 VBP1 VEZT VPS11 VPS16 VPS25 VPS35 VPS35L VPS52 WDFY1 WDFY2 WDR1 WDR11 WDR27 WDR41 WDR91 WLS XPO4 XPO5 XPO7 XRCC5 ZC3H4 ZC3H6 ZC3H8 ZC3HC1 ZCCHC8 ZDHHC1 ZDHHC13 ZDHHC14 ZDHHC16 ZDHHC17 ZDHHC18 ZDHHC5 ZDHHC8 ZDHHC9 ZFC3H1 ZPR1

Column: supp_071423.119_Supplemental_Tables_S1_S3_S4_S5_S6_S7.xlsx-Table_S1_-_U12_splicing_events-Unnamed_2
Caption: Supplemental Material
Genes (470): ACTL6A ACTR10 ADAT2 AHCTF1 AIRIM ALG12 ALG3 ALG6 ALG8 AP1M1 AP2A1 AP2A2 AP4E1 AP4M1 AP4S1 ARL16 ARL2 ARMC9 ARPC5 ARPC5L ASCC2 ATG3 ATG9A ATP6V1A ATXN10 BAZ1B BRAF BRCC3 BRF1 BRMS1 BRMS1L BTAF1 C17orf75 C2CD3 C5orf34 CACNA1C CACNA2D3 CAMKMT CAPN1 CAPN2 CAPNS1 CCDC134 CCDC28A CCDC28B CCDC43 CCNK CCNT1 CCNT2 CDC45 CDC50A CDIN1 CDK5 CENATAC CEP164 CEP170 CEP170B CEP41 CFAP69 CGRRF1 CHD1L CHD3 CHD4 CIAO2B CIBAR1 CIP2A CLCN6 CLCN7 CNEP1R1 CNIH4 CNST COA3 CRAMP1 CRNKL1 CRTC2 CRTC3 CRYZL1 CTNNBL1 CUEDC1 CUL1 CUL2 CUL4A CUL4B CYBA DAP3 DCAF1 DCAF4 DCP2 DCTN3 DCTN6 DDB1 DDX18 DDX54 DERL1 DERL2 DERL3 DIAPH1 DIAPH2 DIAPH3 DNA2 DNAAF9 DOCK1 DOCK2 DOCK5 DONSON DRAM1 DRAM2 DRAP1 DRG2 DYNC1LI1 DYNC1LI2 E2F1 E2F2 E2F3 E2F4 E2F5 E2F6 EDC4 EED EFL1 EIF3I EIF3K ELOF1 EML1 EML2 EML3 EML4 ERCC5 EXO1 EXOSC1 EXOSC2 EXOSC5 EXOSC9 FCHO1 FIG4 FIRRM FKBP3 FRA10AC1 GAK GAR1 GARS1 GATD3 GBE1 GBP1 GBP2 GBP3 GBP4 GBP5 GFUS GJA9 GMFB GOLGA7 GOSR1 GPAA1 GPN1 GPN2 GTF2H3 HARS1 HARS2 HDHD5 HECTD2 HIP1 HMBS HNRNPL HNRNPLL HNRNPM HPS1 HSBP1 HSBP1L1 HTT ICE1 IFT122 IFT74 IFT80 IFT88 IK INPP5B INSIG1 INSIG2 INTS10 INTS4 INTS7 INTS8 IP6K1 IP6K2 IPO11 IPO4 IPO5 IPO9 KANSL2 KCMF1 KIAA1328 KIFAP3 KRTCAP2 LAGE3 LLGL1 LLGL2 LMBR1 LMBR1L LSG1 LSM12 LSM5 LSM8 LZTR1 MAEA MAGT1 MAPK1 MAPK11 MAPK12 MAPK13 MAPK14 MAPK8 MAPK9 MARCHF6 MATN3 MAU2 MBTPS2 MCMBP MCTS1 MED14 MED23 MEI1 MIOS MLST8 MLXIP MORC3 MORC4 MSH3 MTBP MTG1 MYCBP MYEF2 MYH10 MYH9 MYO1E MYSM1 NAA15 NAA16 NAA20 NAA60 NAPG NAT10 NCBP1 NCBP2 NEDD1 NLK NOL11 NOL8 NOP2 NR2C2AP NUP107 NUP155 NUP160 NUP205 NUP210 OCRL ODR4 ORC3 OXCT1 PARP1 PAXIP1 PCID2 PCNX1 PCNX2 PCNX3 PCTP PCYT2 PDCD11 PDE6D PEX16 PFDN5 PHB2 PHYH PIGB PIGN PLCB2 PLCB3 PLCD1 PLCD3 POLA2 POLE2 POLR1E POLR2E POLR2K POLR3C POLR3H PPIL4 PPME1 PPP2R2A PPP2R2D PPP5C PRIM1 PRMT1 PSMA1 PSMC4 PSME3IP1 PTEN PUS10 RAB6A RABGGTA RABL2A RABL2B RAF1 RALGAPA1 RALGAPA2 RANBP17 RAPGEF1 RASGRP1 RASGRP2 RASGRP3 RASGRP4 RCL1 RECQL5 RELCH RFC5 RFX5 RFX7 RHBDD2 RHBDD3 RINT1 RMP64 RNF121 RNF123 RNF220 RNPC3 RPF1 RPL4 RPP30 SACM1L SBNO1 SBNO2 SELENOM SETD1A SETD1B SFI1 SLC12A4 SLC12A6 SLC12A7 SLC12A9 SLC25A14 SLC25A30 SLC30A5 SLC35B4 SLC35E3 SLC44A2 SLC66A1 SLC66A3 SLC8B1 SLC9A6 SLC9A7 SLC9A8 SLC9A9 SMAP1 SMAP2 SMC3 SMPD4 SMS SMYD2 SMYD3 SNRPE SPAG16 SPC24 SPCS2 SPCS3 SPEG SPG11 SPTSSA SRI SRP68 SRP72 SRPK1 SRPK2 SRSF10 SSR2 SSR3 SSU72 STK11 STX10 STX6 STX8 STXBP5 SUDS3 TAF1C TAF2 TAPT1 TBCK TCEA1 TCEA2 TCEA3 TCP1 TCTN1 TCTN3 TEPSIN TGS1 THOC2 TM2D1 TMEM107 TMEM150A TMEM161A TMEM161B TMEM181 TMEM231 TMEM258 TMEM33 TMEM41B TMEM80 TMEM87A TMEM87B TNPO1 TNPO2 TOP6BL TRAIP TRAPPC10 TRAPPC2 TRAPPC2L TRAPPC8 TRIT1 TSPAN31 TSPYL2 TTC23 TXNRD2 UBA3 UBE2H UBL5 UBR3 UBXN4 UFD1 UPF1 USO1 USP10 USP14 USP21 VAC14 VASH1 VASH2 VBP1 VEZT VPS11 VPS16 VPS25 VPS35 VPS35L VPS52 WDFY1 WDFY2 WDR1 WDR11 WDR27 WDR41 WDR91 WLS XPO4 XPO5 XPO7 XRCC5 ZC3H4 ZC3H6 ZC3H8 ZC3HC1 ZCCHC8 ZDHHC1 ZDHHC13 ZDHHC14 ZDHHC16 ZDHHC17 ZDHHC18 ZDHHC5 ZDHHC8 ZDHHC9 ZFC3H1 ZPR1

Column: supp_071423.119_Supplemental_Tables_S1_S3_S4_S5_S6_S7.xlsx-Table_S3_-_U12-type_introns-Supplemental_Table_S3_U12-type_intron_listing
Caption: Supplemental Material
Genes (643): ABHD18 ACTL6A ACTL6B ACTMAP ACTR10 ADAT2 AGBL4 AHCTF1 AIRIM ALG12 ALG3 ALG6 ALG8 AMY1A AOX1 AP1M1 AP1M2 AP2A1 AP2A2 AP4E1 AP4M1 AP4S1 ARL16 ARMC9 ARMH1 ARPC5 ARPC5L ASCC2 ATG3 ATG9A ATG9B ATP5MC1 ATP6V1A ATXN10 BAZ1B BIVM-ERCC5 BRAF BRCC3 BRF1 BRMS1 BRMS1L BTAF1 C14orf39 C14orf93 C17orf75 C18orf63 C1RL C2CD3 C5orf34 CACNA1A CACNA1B CACNA1C CACNA1D CACNA1E CACNA1F CACNA1G CACNA1H CACNA1I CACNA1S CACNA2D1 CACNA2D2 CACNA2D3 CACNA2D4 CAMKMT CAPN1 CAPN11 CAPN13 CAPN14 CAPN2 CAPN3 CAPN8 CAPN9 CAPNS1 CATSPER2 CATSPERT CCDC134 CCDC171 CCDC28A CCDC28B CCDC43 CCNK CCNT1 CCNT2 CCPG1 CDC45 CDC50A CDIN1 CDK5 CENATAC CEP126 CEP164 CEP170 CEP170B CEP41 CFAP44 CFAP46 CFAP69 CGRRF1 CHD1L CHD3 CHD4 CHD5 CIAO2B CIBAR1 CIBAR2 CIP2A CLCN6 CLCN7 CNEP1R1 CNIH4 CNST COA3 CPLANE2 CRNKL1 CRTC1 CRTC2 CRTC3 CRYZL1 CTAG2 CTNNBL1 CUEDC1 CUL1 CUL2 CUL4A CUL4B CYBA DAP3 DCAF1 DCAF4 DCP2 DCTN3 DCTN6 DDB1 DDX18 DDX54 DERL1 DERL2 DERL3 DIAPH1 DIAPH2 DIAPH3 DMC1 DNA2 DNAAF9 DNAH14 DOCK1 DOCK2 DOCK3 DOCK4 DOCK5 DONSON DRAM1 DRAM2 DRAP1 DRC3 DRG2 DYNC1LI1 DYNC1LI2 E2F1 E2F2 E2F3 E2F4 E2F5 E2F6 EDC4 EED EFL1 EIF3I EIF3K EIF4G3 ELOF1 EML1 EML2 EML3 EML4 ERCC5 ERICH6 ERICH6B ESRP1 EXD3 EXO1 EXOSC1 EXOSC2 EXOSC5 EXOSC9 FAM194C FAM227A FAM227B FAM228B FAM53C FCHO1 FCHO2 FHIT FIG4 FIRRM FKBP3 FRA10AC1 GAK GAR1 GARNL3 GARS1 GATD3 GBE1 GBP1 GBP2 GBP3 GBP4 GBP5 GBP6 GBP7 GCA GFUS GGCX GMFB GOLGA7 GOLGA7B GOSR1 GPAA1 GPHRA GPHRB GPN2 GRB10 GSTO2 GTF2H3 HAL HARS1 HARS2 HDHD5 HECTD2 HFM1 HINT1 HIP1 HIP1R HMBS HNRNPL HNRNPLL HNRNPM HPS1 HSBP1 HSBP1L1 HSPA14 HTT ICE1 IFT122 IFT74 IFT80 IFT88 IK IL1RAP INO80D INPP5B INSIG1 INSIG2 INTS10 INTS4 INTS7 INTS8 IP6K1 IP6K2 IP6K3 IPO11 IPO5 IPO9 IQCK KANSL2 KATNIP KCMF1 KIAA1328 KIF6 KIFAP3 KRTCAP2 LAGE3 LAMB4 LLGL1 LLGL2 LMBR1 LMBR1L LRGUK LRMDA LSG1 LSM12 LSM5 LSM8 MAEA MAGEC1 MAGT1 MAJIN MAPK1 MAPK10 MAPK11 MAPK12 MAPK13 MAPK14 MAPK8 MAPK9 MARCHF6 MATN1 MATN2 MATN3 MATN4 MAU2 MBTPS2 MCMBP MCTS1 MDM4 MED14 MED23 MEI1 MEX3D MFAP3L MIOS MLST8 MLXIP MLXIPL MORC3 MORC4 MROH1 MSH3 MTBP MTHFR MYEF2 MYH10 MYH11 MYH14 MYH9 MYO10 MYO1E MYO7A MYO7B MYSM1 NAA15 NAA16 NAA20 NAIP NAPG NAT10 NCBP1 NCBP2 NEDD1 NLK NOL11 NOL8 NOP2 NR2C2AP NUP107 NUP155 NUP160 NUP205 NUP210 NUP210L OBSCN OCA2 OCRL ODF2L ODR4 ORC3 OXCT1 PARP1 PARVB PAXBP1 PAXIP1 PCID2 PCNX1 PCNX2 PCNX3 PCTP PCYT2 PDCD11 PDE4D PDE6D PDPK1 PEX16 PFDN5 PHB2 PHYH PIGB PIGN PLCB1 PLCB2 PLCB3 PLCB4 PLCD1 PLCD3 PLCH1 PLCH2 PLCZ1 POLA2 POLE2 POLR1E POLR2E POLR2K POLR3C POLR3H PPIL4 PPME1 PPP2R2A PPP2R2B PPP2R2C PPP2R2D PPP5C PRIM1 PRMT1 PROX1 PROZ PSG11 PSMA1 PSMC4 PSME3IP1 PTEN PUS10 RAB41 RAB6A RAB6B RABGGTA RABL2A RABL2B RAF1 RALGAPA1 RALGAPA2 RANBP17 RAPGEF1 RAPGEF3 RAPGEF4 RAPGEF5 RAPGEFL1 RASGRP1 RASGRP2 RASGRP3 RASGRP4 RCL1 RELCH RERE RESP18 RFC5 RFX5 RFX7 RHBDD2 RHBDD3 RINT1 RMP64 RNF121 RNF123 RNF175 RNF220 RNPC3 RPF1 RPL4 RPP30 RSPH10B RSPH10B2 SACM1L SBNO1 SBNO2 SCN10A SCN11A SCN1A SCN2A SCN3A SCN4A SCN5A SCN7A SCN8A SCN9A SELENOM SETD1A SETD1B SFI1 SGIP1 SH2D6 SLC12A4 SLC12A5 SLC12A6 SLC12A7 SLC12A9 SLC25A14 SLC25A30 SLC30A5 SLC35B4 SLC35E3 SLC44A2 SLC44A4 SLC44A5 SLC66A1 SLC66A3 SLC8B1 SLC9A6 SLC9A7 SLC9A8 SLC9A9 SMAP1 SMAP2 SMC3 SMPD4 SMS SMYD2 SMYD3 SNRPE SPAG16 SPAG17 SPC24 SPCS2 SPCS3 SPEG SPG11 SPO11 SPTSSA SRI SRP68 SRP72 SRPK1 SRPK2 SRPK3 SRSF10 SRSF12 SS18 SSR2 SSR3 SSU72 STK11 STX10 STX6 STX8 STXBP5 STXBP5L SUDS3 TAF1C TAF2 TAF7L TAPT1 TBC1D32 TBCK TCEA1 TCEA2 TCEA3 TCP1 TCTN1 TCTN3 TEDC2 TEPSIN TGFB2 TGFBR3 TGS1 THOC2 TM2D1 TMEM107 TMEM150A TMEM150B TMEM150C TMEM161A TMEM161B TMEM181 TMEM231 TMEM258 TMEM33 TMEM41B TMEM44 TMEM80 TMEM87A TMEM87B TNPO1 TNPO2 TOP6BL TRAIP TRAPPC10 TRAPPC11 TRAPPC2 TRAPPC2L TRAPPC8 TRAPPC9 TRIT1 TSPAN13 TSPAN31 TSPY1 TSPY10 TSPY2 TSPY3 TSPY4 TSPY8 TSPY9 TSPYL2 TTC23 TTC23L TTLL9 TUSC3 TWSG1 TXNRD2 UBA3 UBE2H UBL5 UBR3 UBXN4 UFD1 UPF1 USO1 USP10 USP14 USP2 USP21 VAC14 VASH1 VASH2 VBP1 VEZT VPS11 VPS16 VPS25 VPS35 VPS35L VPS41 VPS52 WDFY1 WDFY2 WDR1 WDR11 WDR27 WDR41 WDR91 WLS XDH XPO4 XPO5 XPO7 XRCC5 ZC3H4 ZC3H6 ZC3H8 ZC3HC1 ZCCHC8 ZDHHC1 ZDHHC11 ZDHHC11B ZDHHC13 ZDHHC14 ZDHHC16 ZDHHC17 ZDHHC18 ZDHHC19 ZDHHC5 ZDHHC8 ZDHHC9 ZFC3H1 ZNF207 ZPR1

Column: supp_071423.119_Supplemental_Tables_S1_S3_S4_S5_S6_S7.xlsx-Table_S3_-_U12-type_introns-Unnamed_1
Caption: Supplemental Material
Genes (642): ABHD18 ACTL6A ACTL6B ACTMAP ACTR10 ADAT2 AGBL4 AHCTF1 AIRIM ALG12 ALG3 ALG6 ALG8 AMY1A AOX1 AP1M1 AP1M2 AP2A1 AP2A2 AP4E1 AP4M1 AP4S1 ARL16 ARMC9 ARMH1 ARPC5 ARPC5L ASCC2 ATG3 ATG9A ATG9B ATP5MC1 ATP6V1A ATXN10 BAZ1B BIVM-ERCC5 BRAF BRCC3 BRF1 BRMS1 BRMS1L BTAF1 C14orf39 C14orf93 C17orf75 C18orf63 C1RL C2CD3 C5orf34 CACNA1A CACNA1B CACNA1C CACNA1D CACNA1E CACNA1F CACNA1G CACNA1H CACNA1I CACNA1S CACNA2D1 CACNA2D2 CACNA2D3 CACNA2D4 CAMKMT CAPN1 CAPN11 CAPN13 CAPN14 CAPN2 CAPN3 CAPN8 CAPN9 CAPNS1 CATSPER2 CATSPERT CCDC134 CCDC171 CCDC28A CCDC28B CCDC43 CCNK CCNT1 CCNT2 CCPG1 CDC45 CDC50A CDIN1 CDK5 CENATAC CEP126 CEP164 CEP170 CEP170B CEP41 CFAP44 CFAP46 CFAP69 CGRRF1 CHD1L CHD3 CHD4 CHD5 CIAO2B CIBAR1 CIBAR2 CIP2A CLCN6 CLCN7 CNEP1R1 CNIH4 CNST COA3 CPLANE2 CRNKL1 CRTC1 CRTC2 CRTC3 CRYZL1 CTAG2 CTNNBL1 CUEDC1 CUL1 CUL2 CUL4A CUL4B CYBA DAP3 DCAF1 DCAF4 DCP2 DCTN3 DCTN6 DDB1 DDX18 DDX54 DERL1 DERL2 DERL3 DIAPH1 DIAPH2 DIAPH3 DMC1 DNA2 DNAAF9 DNAH14 DOCK1 DOCK2 DOCK3 DOCK4 DOCK5 DONSON DRAM1 DRAM2 DRAP1 DRC3 DRG2 DYNC1LI1 DYNC1LI2 E2F1 E2F2 E2F3 E2F4 E2F5 E2F6 EDC4 EED EIF3I EIF3K EIF4G3 ELOF1 EML1 EML2 EML3 EML4 ERCC5 ERICH6 ERICH6B ESRP1 EXD3 EXO1 EXOSC1 EXOSC2 EXOSC5 EXOSC9 FAM194C FAM227A FAM227B FAM228B FAM53C FCHO1 FCHO2 FHIT FIG4 FIRRM FKBP3 FRA10AC1 GAK GAR1 GARNL3 GATD3 GBE1 GBP1 GBP2 GBP3 GBP4 GBP5 GBP6 GBP7 GCA GFUS GGCX GMFB GOLGA7 GOLGA7B GOSR1 GPAA1 GPHRA GPHRB GPN2 GRB10 GSTO2 GTF2H3 HAL HARS1 HARS2 HDHD5 HECTD2 HFM1 HINT1 HIP1 HIP1R HMBS HNRNPL HNRNPLL HNRNPM HPS1 HSBP1 HSBP1L1 HSPA14 HTT ICE1 IFT122 IFT74 IFT80 IFT88 IK IL1RAP INO80D INPP5B INSIG1 INSIG2 INTS10 INTS4 INTS7 INTS8 IP6K1 IP6K2 IP6K3 IPO11 IPO5 IPO9 IQCK KANSL2 KATNIP KCMF1 KIAA1328 KIF6 KIFAP3 KRTCAP2 LAGE3 LAMB4 LLGL1 LLGL2 LMBR1 LMBR1L LRGUK LRMDA LSG1 LSM12 LSM5 MAEA MAGEC1 MAGT1 MAJIN MAPK1 MAPK10 MAPK11 MAPK12 MAPK13 MAPK14 MAPK8 MAPK9 MARCHF6 MATN1 MATN2 MATN3 MATN4 MAU2 MBTPS2 MCMBP MCTS1 MDM4 MED14 MED23 MEI1 MEX3D MFAP3L MIOS MLST8 MLXIP MLXIPL MORC3 MORC4 MROH1 MSH3 MTBP MTHFR MYEF2 MYH10 MYH11 MYH14 MYH9 MYO10 MYO1E MYO7A MYO7B MYSM1 NAA15 NAA16 NAA20 NAA38 NAA60 NAIP NAPG NAT10 NCBP1 NCBP2 NEDD1 NLK NOL11 NOL8 NOP2 NR2C2AP NUP107 NUP155 NUP160 NUP205 NUP210 NUP210L OBSCN OCA2 OCRL ODF2L ODR4 ORC3 OXCT1 PARP1 PARVB PAXBP1 PAXIP1 PCID2 PCNX1 PCNX2 PCNX3 PCTP PCYT2 PDCD11 PDE4D PDE6D PDPK1 PEX16 PFDN5 PHB2 PHYH PIGB PIGN PLCB1 PLCB2 PLCB3 PLCB4 PLCD1 PLCD3 PLCH1 PLCH2 PLCZ1 POLA2 POLE2 POLR1E POLR2E POLR2K POLR3C POLR3H PPIL4 PPME1 PPP2R2A PPP2R2B PPP2R2C PPP2R2D PPP5C PRIM1 PRMT1 PROX1 PROZ PSG11 PSMA1 PSMC4 PSME3IP1 PTEN PUS10 RAB41 RAB6A RAB6B RABGGTA RABL2A RABL2B RAF1 RALGAPA1 RALGAPA2 RANBP17 RAPGEF1 RAPGEF3 RAPGEF4 RAPGEF5 RAPGEFL1 RASGRP1 RASGRP2 RASGRP3 RASGRP4 RCL1 RELCH RERE RESP18 RFC5 RFX5 RFX7 RHBDD2 RHBDD3 RINT1 RMP64 RNF121 RNF123 RNF175 RNF220 RNPC3 RPF1 RPL4 RPP30 RSPH10B RSPH10B2 SACM1L SBNO1 SBNO2 SCN10A SCN11A SCN1A SCN2A SCN3A SCN4A SCN5A SCN7A SCN8A SCN9A SELENOM SETD1A SETD1B SFI1 SGIP1 SH2D6 SLC12A4 SLC12A5 SLC12A6 SLC12A7 SLC12A9 SLC25A14 SLC25A30 SLC30A5 SLC35B4 SLC35E3 SLC44A2 SLC44A4 SLC44A5 SLC66A1 SLC66A3 SLC8B1 SLC9A6 SLC9A7 SLC9A8 SLC9A9 SMAP1 SMAP2 SMC3 SMPD4 SMS SMYD2 SMYD3 SNRPE SPAG16 SPAG17 SPC24 SPCS2 SPCS3 SPEG SPG11 SPO11 SPTSSA SRI SRP68 SRP72 SRPK1 SRPK2 SRPK3 SRSF10 SRSF12 SS18 SSR2 SSR3 SSU72 STK11 STX10 STX6 STX8 STXBP5 STXBP5L SUDS3 TAF1C TAF2 TAF7L TAPT1 TBC1D32 TBCE TBCK TCEA1 TCEA2 TCEA3 TCP1 TCTN1 TCTN3 TEDC2 TEPSIN TGFB2 TGFBR3 TGS1 THOC2 TM2D1 TMEM107 TMEM150A TMEM150B TMEM150C TMEM161A TMEM161B TMEM181 TMEM231 TMEM258 TMEM33 TMEM41B TMEM44 TMEM80 TMEM87A TMEM87B TNPO1 TNPO2 TOP6BL TRAIP TRAPPC10 TRAPPC11 TRAPPC2 TRAPPC2L TRAPPC8 TRAPPC9 TRIT1 TSPAN13 TSPAN31 TSPY1 TSPY10 TSPY2 TSPY3 TSPY4 TSPY8 TSPYL2 TTC23 TTC23L TTLL9 TUSC3 TWSG1 TXNRD2 UBA3 UBE2H UBL5 UBR3 UBXN4 UFD1 UPF1 USO1 USP10 USP14 USP2 USP21 VAC14 VASH1 VASH2 VBP1 VEZT VPS11 VPS16 VPS25 VPS35 VPS35L VPS41 VPS52 WDFY1 WDFY2 WDR1 WDR11 WDR27 WDR41 WDR91 WLS XDH XPO4 XPO5 XPO7 XRCC5 ZC3H4 ZC3H6 ZC3H8 ZC3HC1 ZCCHC8 ZDHHC1 ZDHHC11 ZDHHC11B ZDHHC13 ZDHHC14 ZDHHC16 ZDHHC17 ZDHHC18 ZDHHC19 ZDHHC5 ZDHHC8 ZDHHC9 ZFC3H1 ZNF207 ZPR1

Column: supp_071423.119_Supplemental_Tables_S1_S3_S4_S5_S6_S7.xlsx-Table_S3_-_U12-type_introns-Unnamed_13
Caption: Supplemental Material
Genes (42): AP2A2 ARMC9 BRCC3 BTAF1 CACNA1D CACNA1G CTNNBL1 DCTN6 DRAM1 DRC3 EPAS1 ERCC5 FIRRM HNRNPM IPO11 LLGL2 LSM8 MAEA MAPK8 MORC3 MYH14 NUP107 OCRL PCNX3 PLCB4 PLCH2 RAPGEFL1 RNF121 RPF1 SLC66A3 SLC9A6 SPAG16 SRPK3 TGS1 TOP6BL TSPAN31 UBR3 USP10 VASH2 ZDHHC13 ZDHHC16 ZDHHC17

Column: supp_071423.119_Supplemental_Tables_S1_S3_S4_S5_S6_S7.xlsx-Table_S3_-_U12-type_introns-Unnamed_14
Caption: Supplemental Material
Genes (42): AP2A2 ARMC9 BRCC3 BTAF1 CACNA1D CACNA1G CTNNBL1 DCTN6 DRAM1 DRC3 EPAS1 ERCC5 FIRRM HNRNPM IPO11 LLGL2 MAEA MAPK8 MORC3 MYH14 NAA38 NUP107 OCRL PCNX3 PLCB4 PLCH2 RAPGEFL1 RNF121 RPF1 SLC66A3 SLC9A6 SPAG16 SRPK3 TGS1 TOP6BL TSPAN31 UBR3 USP10 VASH2 ZDHHC13 ZDHHC16 ZDHHC17

Column: supp_071423.119_Supplemental_Table_S2.xlsx-TALS_Fibro_U12_IR-geneName
Caption: Supplemental Material
Genes (351): ACTR10 ADAT2 AHCTF1 AIRIM ALG12 ALG3 ALG6 ALG8 AP1M1 AP2A1 AP2A2 AP4E1 AP4S1 ARL2 ARMC9 ARPC5 ARPC5L ASCC2 ATG3 ATG9A ATP6V1A ATXN10 BAZ1B BRMS1 BRMS1L BTAF1 C17orf75 C2CD3 CACNA1C CAPN1 CAPN2 CAPNS1 CCDC28A CCDC43 CCNK CCNT1 CCNT2 CDC50A CENATAC CEP164 CEP170 CEP170B CFAP69 CGRRF1 CHD1L CHD3 CHD4 CIBAR1 CIP2A CLCN7 CNIH4 CNST CRAMP1 CRNKL1 CRTC2 CRTC3 CRYZL1 CTNNBL1 CUEDC1 CUL1 CUL2 CUL4A CUL4B CYBA DCAF1 DCAF4 DCP2 DCTN3 DCTN6 DDB1 DDX18 DERL1 DERL2 DIAPH1 DIAPH2 DNAAF9 DOCK1 DOCK5 DONSON DRG2 DYNC1LI1 DYNC1LI2 E2F3 E2F4 E2F5 E2F6 EDC4 EED EIF3I EIF3K EML1 EML2 EML3 EML4 ERCC5 EXOSC2 EXOSC5 EXOSC9 FIG4 FRA10AC1 GAK GAR1 GATD3 GBE1 GBP1 GBP2 GBP3 GFUS GMFB GOLGA7 GOSR1 GPAA1 GPN2 HARS1 HARS2 HDHD5 HECTD2 HNRNPL HNRNPLL HNRNPM HPS1 HSBP1L1 ICE1 IFT122 IFT74 IFT80 IK INPP5B INSIG2 INTS10 INTS7 INTS8 IP6K1 IP6K2 IPO5 IPO9 KANSL2 KCMF1 KIFAP3 KRTCAP2 LLGL1 LMBR1L LSM5 LZTR1 MAEA MAGT1 MAPK1 MAPK11 MAPK12 MAPK14 MAPK8 MAPK9 MARCHF6 MATN3 MAU2 MBTPS2 MCMBP MCTS1 MED23 MIOS MLXIP MORC3 MORC4 MSH3 MTG1 MYH10 MYH9 MYO1E MYSM1 NAA15 NAA16 NAA20 NAA60 NAPG NCBP1 NCBP2 NLK NOL11 NOL8 NOP2 NR2C2AP NUP160 NUP205 OCRL ODR4 ORC3 PARP1 PAXIP1 PCID2 PCNX1 PCNX2 PCNX3 PCTP PFDN5 PHB2 PHYH PIGB PIGN PLCD1 PLCD3 POLR2E POLR2K POLR3H PPIL4 PPME1 PPP2R2A PPP2R2D PPP5C PSMA1 PSMC4 PSME3IP1 PTEN RAB6A RABL2A RABL2B RAF1 RALGAPA1 RANBP17 RAPGEF1 RCL1 RECQL5 RELCH RFC5 RFX7 RHBDD2 RINT1 RMP64 RNF121 RNF123 RNF220 RNPC3 RPF1 RPL4 RPP30 SACM1L SBNO1 SBNO2 SELENOM SETD1A SETD1B SFI1 SLC12A4 SLC12A6 SLC12A9 SLC25A30 SLC30A5 SLC66A1 SLC66A3 SLC8B1 SLC9A8 SLC9A9 SMAP1 SMAP2 SMC3 SMPD4 SMS SMYD2 SMYD3 SNRPE SPAG16 SPCS2 SPCS3 SPEG SPG11 SPTSSA SRI SRP68 SRP72 SRPK2 SRSF10 SSR3 STK11 STX6 STX8 STXBP5 SUDS3 TAF1C TAF2 TAPT1 TBCK TCEA1 TCEA2 TCEA3 TCP1 TEPSIN TGS1 THOC2 TM2D1 TMEM107 TMEM150A TMEM161A TMEM181 TMEM231 TMEM258 TMEM33 TMEM41B TMEM80 TMEM87A TMEM87B TNPO1 TNPO2 TOP6BL TRAPPC10 TRAPPC8 TRIT1 TSPYL2 TTC23 TXNRD2 UBA3 UBL5 UBR3 UBXN4 UFD1 UPF1 USO1 USP10 USP14 USP21 VAC14 VASH1 VBP1 VEZT VPS11 VPS35 VPS35L WDFY1 WDFY2 WDR1 WDR11 WDR27 WDR41 WDR91 WLS XPO4 XPO5 XPO7 XRCC5 ZC3H4 ZC3H6 ZC3H8 ZC3HC1 ZCCHC8 ZDHHC1 ZDHHC13 ZDHHC14 ZDHHC16 ZDHHC17 ZDHHC18 ZDHHC5 ZDHHC9 ZFC3H1
